Source: Rummagene, which extracts columns of genes from supplementary tables. Genes are given as human symbols even where the study used another organism, and not in the table's order.

Genes (11): MANEA, CRELD1, SEMA4A, SNUPN, MICB, USP8, SEMA3G, RPE, OMG, DLK1, BOLA1
Column: medi-104-e43980.nxml-Table_1-Gene

Genes (48): FLOT1, EIF6, RPL13, CNNM4, ILF3, PVRIG, ARFGAP2, SMARCA4, SUZ12, ZCCHC14, TRIM10, RNF166, ILRUN, USP8, IMP3, UTP6, FANCD2, TPPP, TWF2, ABCB9, ZNF697, TCEA3, KATNAL2, SCNM1, CBR4, IER3, P3H4, RPRD2, OGFOD2, METTL26, ARAP2, SIRT4, TADA1, ETV5, FAM120AOS, BCL3, DLK1, OMG, ITIH4, RNF38, SGSM2, PITPNM2, ARL6IP4, OTUD7B, NUCLEOLIN, SNUPN, SPI1, GAL3ST4
Column: medi-104-e43980-s001.xlsx-Table_S4-Table_S4_Summary_data-level_Mendelian_randomization_analysis_for_association_between_gene_expression_and_OA_in_discovery_stage

Genes (75): B3GALNT1, FLOT1, PAM16, H4C8, ZNF641, IER3, NCOR2, PRAG1, STRIP1, EVI2B, SIAH1, USP8, SUPT3H, RALY, NPIPB3, CORO1A, INKA1, SBNO1, EEF1AKMT2, RBM6, PPHLN1, HMGN1, TPPP, CRIM1, DENR, ZNF771, H4C5, ATAD5, P3H4, ST3GAL4, NMD3, ETV5, TWF2, BMAL1, EPDR1, FES, CSK, ATG12, SOCS2, GIN1, MAD1L1, GDPD3, DHX32, DCTPP1, COLGALT2, DYNLRB1, UROS, BOLA2B, ZFP57, UBA7, MAPK3, SEMA7A, RPRD2, SLC35G5, SLC39A13, CEP250, UBE2R2, LYG1, WDHD1, TSHZ2, SLC33A1, CLEC18A, RWDD2B, UQCC1, PSMC3, ASB8, EIF6, MLXIP, OMG, RPUSD4, STK25, CD68, LYRM4, PPIP5K2, RNF152
Column: medi-104-e43980-s001.xlsx-Table_S5-Table_S5_Summary_data-level_Mendelian_randomization_analysis_for_association_between_gene_expression_and_OA_in_replicated_stage

Genes (8): MAPK3, CCL23, GZMK, ECM1, PTHLH, SAT2, USP8, OMG
Column: medi-104-e43980-s001.xlsx-Table_S6-Table_S6_Summary_data-level_Mendelian_randomization_analysis_for_association_between_gene_encoded_protein_and_OA_in_replicated_stage

Paper: PMC12384911
